Gene lists read by software from the paper's tables and supplementary files (Rummagene). Names were converted to human gene symbols, whatever the organism studied; row order is not kept.

Genes (16): PTEN, CHEK2, BRIP1, HOXB13, APC, NBN, CDK4, RAD51C, BMPR1A, SMAD4, NF1, PMS2, MUTYH, CDH1, BARD1, RAD51D
Column: main.nxml--Gene
Caption: compared the frequency of pathogenic variant carriers in cancer cases with those in controls (**Table 2**)  Results of the gene-based association test using pathogenic variantsBRCA2†ATM†BRCA1†APCPALB2†CDKN2A†MSH6†TP53†PTENEPCAM†BARD1BRIP1MLH1†CHEK2MUTYHNBNNF1RAD51CPMS2MSH2†RAD51DHOXB13STK11†CDH1SMAD4BMPR1ACDK4Sum

Paper: PMC7519363
